Gene lists read by software from the paper's tables and supplementary files (Rummagene). Names were converted to human gene symbols, whatever the organism studied; row order is not kept.

Genes (11): CPA2 GTF2IRD1 ZNF106 IGF1R TTC6 ESRRG DPF1 WDFY4 PLCG2 NAV3 MTHFD1L
Column: ncomms3771-s10.xlsx-Sheet1-Unnamed_3
Caption: Supplementary Data 9List of sex-biased expression QTLs detected in the frontal cortex

Genes (26): ZKSCAN5 GMPPB SLX9 CPTP DCTD HOPX MMD NUMB TBC1D26 LIN7A VWA5A SPI1 CA13 PPP2CB ARMC10 MAP4K1 OGN INTS8 FRAT2 LSM11 AMIGO1 APLP2 ORC6 TRIM21 NAV1 ROCK2
Column: ncomms3771-s10.xlsx-Sheet1-Unnamed_6
Caption: Supplementary Data 9List of sex-biased expression QTLs detected in the frontal cortex

Genes (23): TSNARE1 GLB1 DPP6 ST6GALNAC3 RBFOX1 CEBPZ TMPRSS11E ARHGDIB ARHGAP40 ELP3 SPIRE2 CHN2 AQP9 DCC GRIK1 PRKN SLC24A3 GDF3 RAB29 OPN4 FRMD4A SHLD1 KATNAL1
Column: ncomms3771-s9.xlsx-Sheet1-Unnamed_3
Caption: Supplementary Data 8List of sex-biased expression QTLs detected in the cerebellar cortex

Genes (63): EVI2B PIGN DTNBP1 ZNF280D OSGEP MLLT10 TLR5 ATP5F1C TRIB2 IL33R PTPRU SAR1B F2R RELA UQCRH CTNNB1 CD300A NIPAL4 LRRC8D SEMA3F RPS23 LAT2 DOCK2 ZNF251 RPS29 HECA TAB1 ZNF563 RPL15 SPDL1 TOR1A CAPZA1 POGZ POLN PRR13 FOXJ2 PLIN5 ST7 PCSK2 RPL3 SEMA4D ADORA3 SMARCA5 SNX19 RAB6A ATF5 MASP1 BCKDK KRIT1 SPOPL EMILIN2 KLC1 HADHB IGFBP3 RILPL2 ZNF207 SLC11A1 CDKN1B DNAH17 RMND1 UBE2V2 RBM34 DBNL
Column: ncomms3771-s9.xlsx-Sheet1-Unnamed_6
Caption: Supplementary Data 8List of sex-biased expression QTLs detected in the cerebellar cortex

Genes (27): MYO18A HAND2 UTY TSC22D1 PICALM ARHGAP26 KDM5D PRKX ZFX EIF1AX NLGN4X EIF2S3 PAQR8 KDM5C IGFBP3 DDX3X RPS4Y1 EIF1AY PUDP ZFY NRXN3 SRSF5 KDM6A DDX3Y NLGN4Y USP9Y VSIG4
Column: ncomms3771-s6.xlsx-Sheet1-SUPPLEMENTARY_DATA_5_-_Evidence_for_sex-biased_gene_expression_and_splicing_independent_of_the_array_results
Caption: Supplementary Data 5Evidence for sex-biased gene expression and splicing independent of the array results

Genes (392): ARHGEF12 LY96 RASL10B TAF6 IFRD1 SIPA1L1 USP11 POGZ TMEM94 PEDS1 PER1 YTHDC1 NFX1 HNRNPA2B1 UTRN HUWE1 CSTPP1 PCDH7 PAK2 CPE NFYA TNIK TLN1 TLN2 KMT2A PIK3R4 SHC3 MACF1 MARCHF7 MARF1 MCF2L HADHA CACNB1 BPTF KCNIP1 SNRNP200 TACC2 CTNND2 NDRG4 SRGN ABR PTPRM DOCK4 BBS2 SLC1A3 PGM2 ARID1A MAP4 SNX13 BBS9 SPEN SLC7A6 ATP8A2 PTPRJ SRRM2 HIF3A C6orf89 SPIN1 TNRC6C REPS2 TMEM255A VAV3 MUS81 RUNX1T1 PANK3 CLSTN3 ABCC5 ABCA2 CACNA1I LPP PAXIP1 FNDC4 FDXACB1 TTN DDR1 PRPF8 UBE3C DDX5 MPDZ KCNJ3 MTOR ZC3H7B SHISA5 CDH13 NRXN3 MED12 PLXNA1 SYNE1 RC3H2 PRMT2 PDXK DHX8 PYGM TLE4 EFCAB11 ARHGAP12 SLC1A2 MTHFR ROBO1 FMN1 DMXL1 AHCYL1 SEPTIN4 TPX2 RGS6 GABBR2 PTPRN NCOA1 PIP4K2A DST YIPF3 RYR2 CST3 SFSWAP TRAPPC3 ACACB SH3BGRL TCF25 ERC1 NCAM1 PAPOLA FIBP PRKAG2 SLCO1A2 ATP2B4 MPV17 GIGYF2 SATB2 PHC3 AMFR ELP1 SPOCK2 SERPINA3 SLC25A16 PICALM MYCBP2 MINK1 CYLD FRMD4A HCFC1 RELN KIFBP TRIM37 PTPRS RBM10 AFDN BCAN GDA SLC20A1 DZIP1 UBE3B STOML2 MADD PDE4B STAB1 MAN2A1 ELMO1 FMNL2 LMTK2 ARHGAP26 PTK2 LAMA5 KIF1B SPTBN2 GALNT15 DGKB R3HDM1 WSB2 NCDN RYR1 ACLY DTNB TMEM25 LRPPRC NPLOC4 CLTC PAN2 CADM3 MYO18A BCL11A GFAP GLG1 ATP8A1 DMD TACC1 ATG13 GUK1 CAMK1G TF INPP4A NAV2 ADAMTS9 PSAP SCN1B SORBS1 DCAF1 SELENOW RRP12 XRCC1 ATP2B2 PAQR8 PLEKHM2 ANOS1 EPHA7 SRCAP ATP2A2 CTSA ITGA1 NFASC BRSK1 B4GALT2 LMAN2 FNDC3A RAPGEF5 LIMCH1 IGSF1 HR ATXN2 REPS1 PATJ ADD1 SRSF5 IFNGR2 TGFBRAP1 UBAP2 PCDHGC5 CAMK2G UBR5 CLMN NLGN4X FOXK2 PSMB2 FRY ADGRG1 ZMYM2 DLG2 NUP214 NDRG3 RASGRF1 YPEL1 ACSL5 CYFIP2 TCF4 WDR7 RTL6 MTCH1 MAN1A2 NUDT3 UBAC2 ZBTB38 IRAG1 GPI RGL1 SCNM1 TSC22D1 APC2 FOXJ3 ZBED5 ERCC3 EXOC7 MYO7A MICU1 ROS1 ADGRB2 NAV1 PTPRD SLC13A4 DIP2A PDE4D SLC25A18 ZEB2 PEX3 UBR4 SRPK2 SLC4A3 KMT2C VPS13A MTMR3 CTNNA1 ADAT1 ERGIC3 ACSS2 BAZ2A SZT2 ARID1B FNDC3B PEG10 ANGPTL2 HP1BP3 SLC25A3 TRRAP ZNF638 PKP4 SYNJ1 DOCK9 HNRNPDL POLR2A PPP2R5B EP400 DPYSL2 MBP PRRC2A EIF4G1 PSMC4 ELMO2 CDK16 MTA2 DENND1B KIF1A UCKL1 DTNA ARF1 NTRK3 TMEM184B EPB41L1 FBLN7 AKAP12 SPTBN1 CNDP2 COPA MAGED1 SORL1 RNF130 SCYL1 NT5DC3 NAA16 TFDP1 DYNC1H1 TNR TRAPPC12 QTMAN AP3D1 KNDC1 SCD5 TMEM132A SIDT2 CALB2 NEO1 PTPRA GUCY1A2 TSPYL1 TAOK2 CNTNAP1 EPB41L3 OS9 KIDINS220 TNXB CKB SPTAN1 OTUD5 CBL SULF2 UBE4A CACHD1 SEPTIN9 SASH1 CERK MAN2A2 SGIP1 USP9X DPP10 SLAIN1 RAB24 SEPTIN7 GBF1 NEDD4L GTF2F1 SCHIP1 ERBB3 PAQR6 MED13L MYH14 SGK1 R3HDM2 PARP4 DPP6 MYOF MAST1 LRP1 ZBTB16 CFAP43 NPC1 TFE3 ADCY2 HNRNPD ACOX1 QKI SFXN5 ADAM19 LARS1 PYGB TMEM209
Column: ncomms3771-s5.xlsx-Sheet1-SUPPLEMENTARY_DATA_4_-_List_of_genes_with_evidence_of_sex-biased_splicing_in_at_least_one_CNS_region_passing_FDR_0_001
Caption: Supplementary Data 4List of genes with evidence of sex-biased splicing in at least one CNS region

Genes (46): GABRA2 SNAP29 ALDOA ADCY1 EIF5 ADCY3 RAB3A HGSNAT PIK3CG NCBP2 POLR2H SLC6A1 C7 NRTN SDHA MEF2C LDHC KNG1 CGA ALS2 STX6 GCLC ACOX2 TRAF2 MICB A2M ACADVL ENAH IL4 BTRC IFNA21 GPD2 CSNK1A1 HSP90AB1 GNAZ CAB39L BID CSF3 HRAS PNMT PSMB10 SEPTIN5 UQCRC2 THOP1 MYL6 ACOX1
Column: ncomms3771-s8.xlsx-Sheet1-Unnamed_2
Caption: Supplementary Data 7List of all canonical pathways tested using GSEA

Genes (56): KLRC4 ACADSB GNA13 SLC6A20 MBL2 DFFA HRAS TNF ACO2 MASP1 NFKB1 C7 TALDO1 PDE3B FASLG NCBP1 GNPTG SRM PGF STX8 EIF2S3 PPARA SDHA TLN1 HDC IL10 PRPH OGDHL LDHB ATG12 SUMO1 ACTG1 APP MAGED1 NDUFAB1 KLRC2 PAK6 NCBP2 C9 ADORA3 UQCRC1 MME IL3 ADCY4 ACOX1 ADCY1 ROCK1 SYT1 GPHN SAE1 CSF2 ACADM SNCA MEF2C ITGB3BP STX5
Column: ncomms3771-s8.xlsx-Sheet1-Unnamed_3
Caption: Supplementary Data 7List of all canonical pathways tested using GSEA

Genes (58): PGD STX7 POLR2G PFN1 OGDH CDC16 MAP4K2 MEF2A SNRPD3 BTK IDE AP4E1 LHCGR TBP LDHA IL6 GDNF ADCY3 MAP2K1 SDHB BDNF LIMK2 ANPEP ADCY8 SLC27A1 DAXX CS CAPNS2 DDC BAD MASP2 IFNA21 SLC6A11 MOS IFNA2 ACADS GABRA1 MASP1 ITGAL PLXNA3 RPS6KB2 DFFB STX1A STX8 HRAS SNCAIP STK11 ALDOC CYC1 C9 C6 CPT2 CHERP EEF2 TNF CPLX1 TH MAP3K7
Column: ncomms3771-s8.xlsx-Sheet1-Unnamed_4
Caption: Supplementary Data 7List of all canonical pathways tested using GSEA

Genes (63): GNA11 CPLX1 RPS6KB1 RPS6KB2 IDH2 PDHB PSMA7 ENPEP SLC6A3 IL5 ECHS1 MAP3K8 PGD U2AF2 ICAM1 UQCRC1 ESRRA GRIN3B STX1A MEF2A NRP1 GRB2 CDC42 KLRC2 ARTN F13A1 C5 GRIK1 ENAH BET1 SLC6A2 AKT1 MAP3K5 EIF4G1 NFKBIA HLA-DRB1 IFNA1 REST PPARA PIK3CA CYCS MICA CUL3 GPR37 DBH LSM6 TH C4A CDK5R1 GABRA4 PGAM1 ANPEP AP1G1 NDUFAB1 ADCY1 PRKX EHHADH ROCK2 ADCY4 STX4 GPX1 SRC NCBP1
Column: ncomms3771-s8.xlsx-Sheet1-Unnamed_5
Caption: Supplementary Data 7List of all canonical pathways tested using GSEA

Genes (62): NCAM1 SNCA LNPEP DECR1 GRB2 CAMK1G TNF SLC6A12 MASP2 RBM5 PRKACG GNA12 PSMA8 ALDOB C1QC TPH1 STXBP1 GAB1 PIK3CG PLXNA1 AKT1 PPARD LGMN COX5A GRIP1 MASP1 GGT1 SELP PAK5 KLRC3 GABRA3 BCL2L1 MAOA HRAS PDGFA NFKB1 ELK1 U2AF2 PLXNB1 STX1A SUCLA2 EIF4G2 CAPNS1 IFNG RAF1 RIMS1 UBE2G1 ATG5 ADH1C RPS6KB1 TSNARE1 PRKX FOS C1R MAP3K5 ADCY2 SLC25A4 CUL2 CPLX1 POLR2F GRIN3A IDH3G
Column: ncomms3771-s8.xlsx-Sheet1-Unnamed_6
Caption: Supplementary Data 7List of all canonical pathways tested using GSEA

Genes (64): ACADL NDUFAB1 TKTL2 IL6 ADORA1 GRIK2 ADH5 CFB UBE2G2 CUL5 CSNK1D TH SLC18A3 GABRA6 ELK1 AKT1 ADCY7 CPT2 PIK3CA LIMK1 STX12 PSMB5 PRKACG RRM2B SNRPD1 STXBP1 PFN2 UQCRFS1 PTK2 STIP1 CXCL8 EIF4G3 PLXNA2 MEF2A CAMK2G C1S SLC6A3 PDIA3 SYN1 BIRC3 SNRPD3 PRKG2 PGAM2 SLC18A2 COX5B CSF1 MASP2 PLCB3 OGDH AGTR1 IFNA7 RIMS1 STX7 MAPK1 MT-CO1 ATP6AP1 POLR2E CREB1 SLC1A2 CRADD ROCK1 GAD1 SERPINA5 CD48
Column: ncomms3771-s8.xlsx-Sheet1-Unnamed_7
Caption: Supplementary Data 7List of all canonical pathways tested using GSEA

Genes (65): CD8A STX3 GSK3B SLC25A6 EIF4E SYN3 CUL7 VAMP2 POLR2L PLCB4 AGTR1 C3 IFNG SNRPD2 TBPL2 EHHADH TKTL1 FOS GDNF ATF1 TGFB3 PIK3AP1 BIRC2 SLC17A7 SLC6A13 SNCA PRKG1 BEX3 COX5A PSMB4 MAPK3 ERBB2 HSPA1A GABRA5 ADCY8 GCLM ADCY1 CD46 IDH2 IDS PIP5K1C TNF STXBP1 INS AKT1 MAP2K7 PAK2 CASP3 MUSK EIF4EBP1 RIMS1 MASP2 ADH1B MDH1 HADH APP IGF1 STX19 IL16 PRKAR2B BRAF COX5B LSM7 ACE ADH6
Column: ncomms3771-s8.xlsx-Sheet1-Unnamed_8
Caption: Supplementary Data 7List of all canonical pathways tested using GSEA

Genes (64): IFNA6 ROBO1 STX18 BDNF PSMF1 ADCY5 IL18 SNRPD1 PPARG UQCRQ SDHC SLC1A6 FH RIMS1 SLC6A14 AP2S1 PPARGC1A CCL5 SLC5A7 DNM1 SYN1 PIK3CG YWHAH TNFRSF1A COX5B FES CD8B PIK3CB MYH9 YBX1 C4B WWP2 CNTN2 CSNK2A1 VAMP2 PLCB3 C1QC FNBP1L EIF4A2 AGTR2 DERA PIK3CA ECI1 IRS1 SERPINE1 GSTM5 PDPK1 POLR2K MCOLN1 PPP2CA ADCY2 STX2 CXCL8 FRS2 GRIN2B ADH1B BAK1 CHUK MAPK1 IL13 ADH1A IDH1 UBE2F EIF4EBP1
Column: ncomms3771-s8.xlsx-Sheet1-Unnamed_9
Caption: Supplementary Data 7List of all canonical pathways tested using GSEA

Genes (65): AQP7 UBE2L6 STX12 AKT3 RPIA GLS MEF2D EIF2S1 PAK3 C1R SEMA7A SLC6A15 SDHD CASP6 KLHL9 SIN3A GPX2 IFNA5 PLCG1 CASP9 IL15 INS SRSF6 PRKAR2A POLR2J IL9 SYN1 FAS COL1A2 SNRPD2 STX17 ARHGEF12 SYN3 CFH PSMB7 SRF REN LGMN C3 PDHA2 ADCY7 HDAC5 GRIN2C GABARAP NDUFS7 HTRA2 BCL10 SLC1A7 SNAP25 ROCK2 PTK2B ECHS1 IDUA MAP3K1 HADHA MAP2K7 ADCY6 MAPT GRIK3 C1QC DBH PLCB4 HTR1B CDC42 ACSS2
Column: ncomms3771-s8.xlsx-Sheet1-Unnamed_10
Caption: Supplementary Data 7List of all canonical pathways tested using GSEA

Genes (63): STAT5B GRIK4 SLC6A18 CD3G SOS1 PRKX PRKN RPS6KA1 RAPGEF1 GUCY1A2 GRIN2B SYN2 CASP3 SYN3 PIK3CD NDUFS6 SRSF7 COL1A1 SNAP25 PDHA1 MT-ATP8 PIK3CA SYK PDHB SLC2A4 GSS PRPS1L1 MMP1 KLRD1 APOE ADCY8 ATG7 ADH1A CYCS HLA-DMB SRC STX16 RAPSN SART1 EIF1AX NAPSA IL13 PTPN11 SLC1A6 WWP1 CASP2 C1S RRAS AGT MEF2D CDK5 MYL9 C6 POLR2I HTR1A HADHB GRIN2C GRIN2D PSMB6 RIMS1 SERPINA1 PAK2 TGFB1
Column: ncomms3771-s8.xlsx-Sheet1-Unnamed_11
Caption: Supplementary Data 7List of all canonical pathways tested using GSEA

Genes (62): SMNDC1 AKT2 IL15 ATP5F1A SLC18A2 MAS1 MC1R CHAT PFKL MAP2K5 ACSS1 SYK RIMS1 JUN MYLK2 SNAP25 NELFCD MT-ATP6 ROBO2 CFI ARHGEF11 CD3D SYN2 PPP1R1A GRIN2D PRKACG SRSF4 CREB3L2 AP4M1 PAK4 PIK3R5 GSTM1 YWHAH PIK3C3 C5 CHUK PIK3CA EIF4A1 UBE2L3 PLCG1 SUCLA2 VAMP2 CAPN1 CXCL11 PRNP PSMB1 SLC6A19 RFXAP CFD ITCH GRID2 ADH7 FOS ADCY5 SEC22B SEMA7A CASP9 ACOX3 GRIK5 SLC1A7 IL10 NDUFS5
Column: ncomms3771-s8.xlsx-Sheet1-Unnamed_12
Caption: Supplementary Data 7List of all canonical pathways tested using GSEA

Genes (59): GNS CAMKK1 ROBO3 IFNG CUL1 POLR2D VAMP2 ITGB2 ENDOG NDUFS4 ACE2 CAT PRKAA1 C4A NDUFA1 SLC2A4 PIK3CG IL1B SNAP23 SEMA3E UBE2E2 CD3E SLC6A9 CFD IL10 MAPK3 SPTB PPP2R5D FH PLA2G1B LTA SLC1A1 EIF2S2 CREB3L1 PGAM4 UBE2J1 SRSF5 CTNNBL1 SLC18A2 ACAT2 IL11 C1QC MYH9 VAMP1 PRKACA SLC22A2 CHRNB1 GPX1 C1R PSMB3 CHRNA9 APOA2 RAC1 CXCL12 CDC42 NTRK1 PFKP RFXANK IGF1R
Column: ncomms3771-s8.xlsx-Sheet1-Unnamed_13
Caption: Supplementary Data 7List of all canonical pathways tested using GSEA

Genes (56): BRAF SLC1A1 SRSF6 SLC6A7 ITGA4 GNG8 CANX ADCY6 SOS2 CASP1 MAP2K6 NDUFS8 PSENEN GUCY1A1 IRS4 DHX38 IFNA1 PIK3R1 KNG1 STX11 PIK3CA PRKACA SLC22A2 FBP1 PRKAA2 PDPK1 CASP7 POLR2C BCL10 IFNA4 MAPK3 FGFR1 TPH1 PRKACB ANAPC1 RHOA C1S ACAT1 PIK3CB RND1 ROCK1 TGFB2 CSNK2A1 CPA3 PDHA2 PRKX VAMP2 PSMB2 DLST GSR EEF2K GRIN2B MAPK1 CREB3L4 CAMK4 NPC1
Column: ncomms3771-s8.xlsx-Sheet1-Unnamed_14
Caption: Supplementary Data 7List of all canonical pathways tested using GSEA

Genes (56): NPC2 ITSN1 APOA1 HLA-DMA PRKACB BAX PPP1CA CHAT IRS2 ANAPC2 MAP2K6 PLCB1 RAC2 TERT EIF1 SOS1 CAB39 DDX23 UNC13B SRSF7 GSTM2 LYN RAPGEF3 IL17A C1QC INSR ROBO2 ACO2 CREB3L3 POLR2B PSMD1 RHOB F11 C8G CMA1 GRB2 UBE2J2 TKT PPP3CB IFNA1 NDUFS3 SNAP25 SLC6A5 LTB4R PRKAA1 MAPK8 ITGB1 PLCB3 CXCL10 RELA ECI1 ROCK2 FAS PIK3CB PIK3CA PDHA1
Column: ncomms3771-s8.xlsx-Sheet1-Unnamed_15
Caption: Supplementary Data 7List of all canonical pathways tested using GSEA

Genes (51): POLR2A RAC1 VCAM1 LDHAL6B ALDH3A2 CYP7A1 IFNG JUN CAMK2D MAGED1 F12 IFNB1 PLCB1 MAP2K3 F2 PDPK1 STX10 RRAS PIK3R3 MT-ATP8 SUCLG2 NEU1 SHC1 PIK3CD CHRNG GNG8 B2M PLXNB1 C8A NDUFS2 PRKAA2 BRAF RBKS BCL2 GSTM3 RBM8A SNAP25 COL3A1 DDC COX6C CYCS NLN CLASP1 SLC6A6 SRSF4 HSPA5 PIK3CB RAPGEF1 GRIN2C PLCB2 ANAPC5
Column: ncomms3771-s8.xlsx-Sheet1-Unnamed_16
Caption: Supplementary Data 7List of all canonical pathways tested using GSEA

Genes (52): PFKM PLCB2 RELA MAPK7 TBPL1 SLC25A31 NDUFS1 MYH11 CAP1 CD4 PRKACG VEGFD IFNG MAPK1 ACO1 RHOC MAP2K4 HLA-A IL1A TAPBP PSMD2 SLC18A2 MAPK3 MYD88 SOCS3 SELPLG GSTM4 SRSF5 AP2B1 C1QA SUPT4H1 CTSV IRS4 STX6 HADHA PPP2R1B CTSG APOA5 GRIN2D PFKL CAMK1 CASP8 STX1A F10 PCBP1 PIK3CB IFNA8 MT-ATP6 GRIN2A NGFR PLXNB3 CACNB1
Column: ncomms3771-s8.xlsx-Sheet1-Unnamed_17
Caption: Supplementary Data 7List of all canonical pathways tested using GSEA

Genes (47): CALM3 EGR1 OPLAH MYH9 SUCLG1 PCBP2 ANAPC4 LDHAL6A PIK3CA ILK MT-ATP6 GRID2 NAGLU STX5 C1QA PRKCA MAOA RELA C1QB PDGFRA GRIN2B TIAM2 PIK3R4 CD40LG FBP2 DDX23 TP53 SLC18A1 GRIN2A PSMD3 PIK3CG RHOA LTA PIK3R1 MT-ND1 PAK1 IL12A HLA-C C5AR1 KLRD1 ERCC3 TANK CACNB2 PIK3CD DIABLO IL1A ACOX3
Column: ncomms3771-s8.xlsx-Sheet1-Unnamed_18
Caption: Supplementary Data 7List of all canonical pathways tested using GSEA

Genes (48): BIK JUN PPP3CC GABARAPL2 PDGFRB TIAM1 LTA FBP1 ATP5F1C SCD5 CS IL1A PPP2R1A ROBO3 GRIN2C SLC22A2 TAF4B C2 MAPK8 IL6 FARP2 COL2A1 CHRNA5 AKT3 PIK3CD TRADD SUPT5H PSMD4 BRAF HADHB ACP5 STXBP1 DNAJC8 CARD11 C4A RHOB SOCS1 NDUFB11 DHX38 RAB5A GPX6 IL12B HLA-B C8B PSENEN IRS2 STX4 SEMA3A
Column: ncomms3771-s8.xlsx-Sheet1-Unnamed_19
Caption: Supplementary Data 7List of all canonical pathways tested using GSEA

Genes (49): IL4 CCR10 GABARAPL1 LRRK2 RBM8A BRAF CAMK2B LTA IRS1 MAPK1 APAF1 LYN ERCC2 BID IDH3B PGM2 GRIN2A PSMD6 NDUFB10 DBH BEX3 SRSF9 HLA-E CACNB3 NCAM1 GRIN2D ACADM MAPK3 SKP2 PPT2 FADD SHC1 MAPK14 RHOG PIK3R2 CLASP2 GPX5 CFD C1QB C4B ACSL1 RHOC CHRNA4 STX1A PFKP MAP2K1 ITGA2B RCOR1 CIITA
Column: ncomms3771-s8.xlsx-Sheet1-Unnamed_20
Caption: Supplementary Data 7List of all canonical pathways tested using GSEA

Genes (43): STX3 CHRNA7 CACNB4 ACP2 MAP2K2 GSTK1 ACLY LILRB3 U2AF1 ALDH3B2 PRKCG RAPGEF1 HSP90AA1 COX7B AKT2 IL3 MAPK9 COX6C PPP3CA BRAF ITGA11 BECN1 IL1A MYH14 PIK3CA CCNH HLA-G GPC1 DLG4 PSMD7 SRSF9 DERL1 SOCS2 F8 MAPK1 RXRB MT-ND4 GPI JUN UBE2J1 PIK3R1 SLC17A7 CYP4A22
Column: ncomms3771-s8.xlsx-Sheet1-Unnamed_21
Caption: Supplementary Data 7List of all canonical pathways tested using GSEA

Genes (45): SEMA4D IL2 F9 FNBP1L GPX4 RXRA JUN UBE2J2 GRAP2 FBP2 RND1 IL6 ST8SIA2 IFNA10 PPP1CC ITGA10 PPT1 ADH4 MT-ND5 MAP2K5 SRRM1 GTF2H4 PPARGC1A PQBP1 PGLS CHRNA6 CAMK2A SOD1 COX7C CAMK4 RIPK1 PRKCG HLA-A TNF DLAT MAPK1 ROCK1 CAP2 STX2 RASA1 DLG3 GNG2 PTPRF HCST PIK3CG
Column: ncomms3771-s8.xlsx-Sheet1-Unnamed_22
Caption: Supplementary Data 7List of all canonical pathways tested using GSEA

Genes (42): PFKM TRIM37 ABCA2 PPP3R1 CALM2 LSM5 HLA-C C8G BRAF PIK3CB IKBKG SRC C1QA RHOG VTI1B LSM2 PSMD8 EVL SERPING1 MAPK3 GLS ATG3 HTR1D POLR2J2 COX6B1 PRDM4 GTF2H3 ACSL4 GNG2 RXRG NFKBIE MAPK1 PRKACA IL5 CD81 LIMK2 GPX3 MT-ND2 PCK2 GRM1 RPE BDKRB1
Column: ncomms3771-s8.xlsx-Sheet1-Unnamed_23
Caption: Supplementary Data 7List of all canonical pathways tested using GSEA

Genes (44): VTI1A GABARAP MAPK8 SOCS3 GNG3 IFNB1 NFX1 CHRNA1 C1QB PPP3R2 ACADL BDKRB2 MYH10 U2AF1 GRM5 HADH RYR3 IDH2 PRKACB NELFA PPP1CB ATP6V0B COL9A1 ROCK2 PSMB8 GRB2 PIK3CB SLIT2 C8A DCTN4 IDH3A ALDH3B1 COL1A2 CXCL8 MAPK3 SLC18A2 HLA-B PIAS4 MT-ND3 COX6B2 G6PD JUN F7 CALM1
Column: ncomms3771-s8.xlsx-Sheet1-Unnamed_24
Caption: Supplementary Data 7List of all canonical pathways tested using GSEA

Genes (41): BACE2 LSM4 DCTN1 PROC HUWE1 PRKACB CTSS IDH1 COL1A1 MAPK3 SLC18A3 C4A BCL2L11 CRHR1 NFKBIB IL7 CD36 PGM2 MAP3K14 PXN HTR1F CCAR1 PSMB9 PIK3CD CDK7 IFITM1 ATP6V0C GRM5 ATG4D GNG3 CYCS PTK2 COXFA4L2 PCK1 H6PD ACSL3 BCL2L1 VASP NCAM1 PLXNB1 BNIP1
Column: ncomms3771-s8.xlsx-Sheet1-Unnamed_25
Caption: Supplementary Data 7List of all canonical pathways tested using GSEA

Genes (39): COX8C NDUFC2 ACSL6 TNFRSF1A PIAS3 LIMK1 CYP27A1 IKBKB SOCS1 GNG4 CHRNA3 IFNB1 VAMP2 MAPK1 NCK2 PGM1 GRB2 POLR2J3 HLA-E GSTZ1 LSM3 KIR2DL1 IGF1 G6PC1 MAPK3 ATG4C SLC11A2 NFKBIA COL9A2 GTF2H2 PLAUR PABPN1 SDHA CFB RIPK2 C1QA SPTB PSMA2 VAMP8
Column: ncomms3771-s8.xlsx-Sheet1-Unnamed_26
Caption: Supplementary Data 7List of all canonical pathways tested using GSEA

Genes (41): SNRPA1 IL12A COX8A PFN1 PPP1CA UBC NDUFA13 ACSL5 SLC5A7 BACE1 GSTO2 PLXNB3 COX6C MAPK9 HLA-DQA2 KRAS MAPK1 VAMP5 PRPS2 CHRNA2 LSM2 KIR2DL3 PLCB1 RICTOR COL9A3 TRIM32 ALDH7A1 NELFB NFKBIE PRKAB2 PRDM4 SLC11A1 GNAQ PSMA1 NCK1 SDHB C8G TNFRSF1B GNG5 ATG4B MYL6
Column: ncomms3771-s8.xlsx-Sheet1-Unnamed_27
Caption: Supplementary Data 7List of all canonical pathways tested using GSEA

Genes (41): UBE2L6 C8B ACIN1 SDHC GNG7 FGFR1 PLCB2 BCL2 GTF2H1 DCTN2 MYH9 C1QA ULK1 KRAS PIAS2 CD68 VAMP4 CAMK4 HTR1E EP300 SRGAP3 PRKAB1 PRPS1 ICOS TPH1 GSTO1 SLC27A6 ALDH1B1 KIR2DL2 MAPK3 ATP5F1C PFN2 NFKBIB HLA-DQA1 SF3B6 CPT1C COX4I1 PSMD14 RPS6 MAPK8 IL12B
Column: ncomms3771-s8.xlsx-Sheet1-Unnamed_28
Caption: Supplementary Data 7List of all canonical pathways tested using GSEA

Genes (41): HLA-G SNRPA1 NDUFC1 PIK3CG SLC27A2 RAC1 PSMC6 PFN3 FBP1 GPX7 UNC13B KLRC1 PLA2G2A DDIT4 GNG5 LAPTM5 EP300 PIAS1 BET1L GNAQ PPP3R1 NCAM2 ZAP70 ARHGEF12 SDHD MAPK7 PLXNC1 C7 MNAT1 UBE2L3 C8A CPT1B ULK2 HLA-DRA EFTUD2 GRID1 SOS1 PKM MAPK3 EIF2AK3 ABL1
Column: ncomms3771-s8.xlsx-Sheet1-Unnamed_29
Caption: Supplementary Data 7List of all canonical pathways tested using GSEA

Genes (39): MAPK8 CAMK4 NAGA SLC25A31 ROCK1 COL6A3 TEC ANAPC7 VDAC2 NSF RYR1 CDK5R1 PPP3CB PPP3R2 C1QB KRAS C5AR1 NDUFA10 CDK5 HLA-F PGM1 DLD MAGOH ABL2 GTF2F1 C1QA SF3B6 VAMP3 SLC27A5 KIR3DL1 ATG4A EIF4B GSTA1 IL2 SOCS4 PSMC5 GCDH MBL2 NFKBIE
Column: ncomms3771-s8.xlsx-Sheet1-Unnamed_30
Caption: Supplementary Data 7List of all canonical pathways tested using GSEA

Genes (36): MAPK3 GSTA2 GOSR2 PLA2G6 GALNS NFKBIA PSMD13 GRIN2A PSME1 SLC27A4 ACAA2 FBP2 ARHGEF11 GTF2F2 PTBP1 COL6A2 PFN4 EFTUD2 PTPN6 C9 BRAF SRGAP1 VEGFB ULK3 C8B COX7B PPP3CC MAPK7 NDUFA12 DLD MDH2 VDAC3 GRB2 NOTCH1 DLG1 KIR2DL4
Column: ncomms3771-s8.xlsx-Sheet1-Unnamed_31
Caption: Supplementary Data 7List of all canonical pathways tested using GSEA

Genes (39): C3 COL6A1 GOSR1 KIR3DL2 PC RPS6KA6 ODC1 ATP5F1C C1QB NDUFA11 NEFH RAC2 NCF1 PKLR PSME2 GNG7 PLA2G2C PSMA6 NELFE IFNA14 MAGOH THBD SRSF1 ACADM NFKBIB CAMK2G PPP1R3A FARP2 COX7C SH3GL2 GALC ACAA1 SRGAP2 ITK CD72 FZR1 FYN HTR4 ERBB2
Column: ncomms3771-s8.xlsx-Sheet1-Unnamed_32
Caption: Supplementary Data 7List of all canonical pathways tested using GSEA

Genes (37): BAX SCARB2 GNAS C6 VAMP2 COX7B PSME1 SRSF1 MME IFNA13 SYVN1 VDAC1 RND1 PRPF4 PRKCA COL4A4 INS SSTR4 CTDP1 NFKBIA KIR3DL3 PPP1CC VAV3 VEGFC ITGAL CCS COX6C ACADS KRAS GSTA3 PPP3R1 F5 CACNB1 MDH1 ME1 PIK3CB ALDH9A1
Column: ncomms3771-s8.xlsx-Sheet1-Unnamed_33
Caption: Supplementary Data 7List of all canonical pathways tested using GSEA

Genes (34): CACNB2 MAPK1 CFL1 IFNA16 PPP3R2 ROCK2 MAP2K1 GK2 COX6B1 PSMC4 MAPKAPK2 NDUFV3 UQCRH COX7C AKAP13 ALDOA SRSF3 VAMP1 HLA-DPA1 SERPINF2 RAC3 ANAPC13 ENTPD4 CRHR1 RAC2 COL4A3 IRS1 GUCY1B1 MAPK3 GSTA4 MYO6 GRB2 ACADL C5
Column: ncomms3771-s8.xlsx-Sheet1-Unnamed_34
Caption: Supplementary Data 7List of all canonical pathways tested using GSEA

Genes (36): F3 KLRK1 LAPTM4B COX6B2 PPIL2 ECI2 RPS6KA3 KRAS CACNB3 UQCRB COL4A2 PPP1CB ACSL1 COX6B1 GPR37 PSMD12 ALDOC C1R KIR2DL1 DAPP1 MAP2K2 LAMC1 RELA SEMA4D SSTR5 IFNA17 YKT6 GRK2 PRPF6 RAC1 IRAK4 PLA2G2E NCALD PPP3CA SRSF2 GSTA5
Column: ncomms3771-s8.xlsx-Sheet1-Unnamed_35
Caption: Supplementary Data 7List of all canonical pathways tested using GSEA

Genes (34): ITGB2 ADCYAP1 PLA2G3 COL4A1 NEFL CRHR2 NDUFB3 GSTT1 LPL GIT1 CYP4A22 MALT1 SRSF2 TREM2 PPARGC1A IRAK3 ALDOB AQR PSME3 C1S F2 RASGRP3 PIK3CD EIF4E ABCB9 ST8SIA2 PSME2 KEAP1 CALML3 PRNP MT-CO3 CACNG8 CPT1A COX6B2
Column: ncomms3771-s8.xlsx-Sheet1-Unnamed_36
Caption: Supplementary Data 7List of all canonical pathways tested using GSEA

Genes (31): SORBS1 TFPI MAPK1 ADH5 VAV2 SEMA4A SORCS3 PSMC3 SNRPB KRAS CCL4L1 PICK1 RAC3 PPP3CB GSTT2 CACNB4 PLA2G2D ACADVL CTSB LAPTM4A MT-CO2 NOS1 COX8C HAP1 MAP2K1 ANAPC10 NDUFB4 IFNA2 SSTR2 PCF11 HIF1A
Column: ncomms3771-s8.xlsx-Sheet1-Unnamed_37
Caption: Supplementary Data 7List of all canonical pathways tested using GSEA

Genes (32): CAMK2D MGST3 CCL4L2 SSTR3 COXFA4L2 APOC3 GUSB CD72 KRAS RAC1 SPTBN5 HK2 PSMA5 SNRPB RPS6KA1 KIR2DL3 VAV1 MYL6 IFNA1 MAP2K1 CDC34 PPP1CA AP2M1 SNRPA SOS1 MAP2K3 PROS1 GRIN2A NDUFB5 CYP4A11 PLA2G5 NDUFV1
Column: ncomms3771-s8.xlsx-Sheet1-Unnamed_38
Caption: Supplementary Data 7List of all canonical pathways tested using GSEA

Genes (31): PLA2G2F PSMD11 MAPK3 CCR9 SSTR1 SOS2 KIR2DL2 SLU7 ANAPC11 KRAS TSC1 HIP1 ITGB1 CACNG4 HK1 MAP2K2 PPP1R12A ACSL4 LAP3 CBLC CDK5R1 MT-CO1 C3AR1 NDUFB6 CD63 RAC1 GRIN1 TRAF6 COX8A SNRPA ALDH7A1
Column: ncomms3771-s8.xlsx-Sheet1-Unnamed_39
Caption: Supplementary Data 7List of all canonical pathways tested using GSEA

Genes (33): LAT TXNDC12 ARHGDIA ALDH1B1 PPP3CC ABR MBL2 PLXNC1 TAF4 ADH6 RBX1 ACTN2 ULK1 NDUFB7 ACSL3 HTR7 MAPK1 SNRPC RAC2 GNAI3 C2 ALYREF PPID KLRC1 SRC CREB1 NCKAP1L DNASE2 RAC1 GRIN1 PSMC2 MAPK9 TOMM40
Column: ncomms3771-s8.xlsx-Sheet1-Unnamed_40
Caption: Supplementary Data 7List of all canonical pathways tested using GSEA

Genes (32): CCR8 MAP2K1 PSMA4 IFNA7 ARHGDIB ALDH2 NDUFB8 SNRPF KIR3DL1 CACNG3 PPP3CB MYL9 UBE2D4 CACNA1I ERBB2 C7 ADH7 RPS6KA2 NCKAP1 F2 CALML6 MAPK8 LAMP1 GNAI2 CBLB CACNA1S CPSF3 ACSL6 NDUFV2 GGT6 COX8C MAPK11
Column: ncomms3771-s8.xlsx-Sheet1-Unnamed_41
Caption: Supplementary Data 7List of all canonical pathways tested using GSEA

Genes (31): SLC9A1 PLTP NDUFB9 PRKCG COXFA4L2 COX6A2 C9 BAD PLCG1 PSMC1 GNAI1 LAMP2 NFAT5 PHKA2 CD72 HTR6 RAC3 SNRPE CAMK2B ULK2 ALDH3A2 NTF3 MAP2K2 G6PD ALDH9A1 CCR7 FBXW7 SPTBN4 SNRPF HLA-DRA SEMA5A
Column: ncomms3771-s8.xlsx-Sheet1-Unnamed_42
Caption: Supplementary Data 7List of all canonical pathways tested using GSEA

Genes (30): FGF6 KIR2DL4 PTPRA GRIN1 C3 PSMA3 ITGB1 COX6A1 IKBKG NDUFV3 MC2R GRB2 LAMP3 RRM2 G6PC2 ULK3 MAP2K1 SOD1 CPSF2 ACSL5 TRIO PFN1 IGF1R ACAA1 COX7B CCR6 IFNA6 UBE2D3 CD22 CACNG2
Column: ncomms3771-s8.xlsx-Sheet1-Unnamed_43
Caption: Supplementary Data 7List of all canonical pathways tested using GSEA

Genes (30): TSC2 SNRPE PPBP PTK2 ALDH3A1 IKBKB POMP MYL9 NTRK1 IFNA5 ATF6 NR1H3 MAPK1 RRM1 C6 GRIA2 FBXW8 UQCRC2 KIR3DL2 CREBBP KRAS YWHAB SNRPG PPP3CC MAP2K2 CLTCL1 COX7C PHKA1 PPP3CA PRLHR
Column: ncomms3771-s8.xlsx-Sheet1-Unnamed_44
Caption: Supplementary Data 7List of all canonical pathways tested using GSEA

Genes (31): GALM MT-CO3 COX8A PSME3 CCR5 CPSF1 PIK3R5 CCDC12 ATP5F1D ELK1 MAPK3 PFN2 SEMA5A CD8A ARSB PTPN11 MAPK12 UBE2D2 SMS FGF5 RAF1 COX7A2L EPB41L1 CALML5 ANGPTL4 PLA2G12A C5 NTRK2 CFB HLA-DQB1 IFNA4
Column: ncomms3771-s8.xlsx-Sheet1-Unnamed_45
Caption: Supplementary Data 7List of all canonical pathways tested using GSEA

Genes (29): ATP5F1E CD8B ARRB2 TPI1 FGF8 C1R SGSH RAC2 KIR2DL5A RAC1 ATP2A2 G6PC2 CAMK2A CPT1C TRHR MAPK13 PPP2CA SNU13 NFATC4 RHEB SNRPG NTRK3 KRAS COL5A2 MGST1 UCP1 NDUFB1 CAMK4 RIT1
Column: ncomms3771-s8.xlsx-Sheet1-Unnamed_46
Caption: Supplementary Data 7List of all canonical pathways tested using GSEA

Genes (30): EIF4E2 UQCRC1 PPIL1 PPP2CB CACNA1S GRIA1 CPT1B NFKB1 GNB2 GSTP1 VDAC2 CLTA MT-CO2 AKR1A1 MAP2K1 CCR4 ZAP70 RAC2 BDKRB1 PSME4 NDUFB2 RIT2 CRMP1 HLA-DRB1 POLR2H INPP5D PPP1R3D RHOBTB2 ATF4 FGF7
Column: ncomms3771-s8.xlsx-Sheet1-Unnamed_47
Caption: Supplementary Data 7List of all canonical pathways tested using GSEA

Genes (28): PLCG1 RASGRF2 MGST2 FCER1G FUS COL5A1 FBXO4 HLA-DRB3 MAPK14 PDCD1 RTN4 ATP5F1B LPL ETFDH RAC1 SNRPB2 VDAC3 FGF9 CRMP1 BDKRB2 PLA2G12B MAP2K2 ATP2A3 ADH4 ARRB1 CLTB C1S PPP1R3C
Column: ncomms3771-s8.xlsx-Sheet1-Unnamed_48
Caption: Supplementary Data 7List of all canonical pathways tested using GSEA

Genes (27): NOS1 RASGRF1 NTRK1 UBE2G1 CREBBP BCAR1 BAX KRAS CCR3 NFYC PLXND1 COX6B1 HK3 RAC1 POLR2G AP2S1 AP1B1 RCHY1 HSPA1A PAK6 OLR1 HCRTR2 PPP3CA COL4A5 BDKRB2 MT-CO1 IFNA8
Column: ncomms3771-s8.xlsx-Sheet1-Unnamed_49
Caption: Supplementary Data 7List of all canonical pathways tested using GSEA

Genes (27): ALDH1A3 GNB1 MAPK3 NDUFV1 SCD MT-ND6 GRIN1 TYROBP POLR2F IFI30 TOMM40L NFKB1 PPP1R3B HCRTR1 NTRK2 GNAO1 TRAF6 RPS6KA5 GM2A AKT1 WASF1 VDAC1 HSPA1B NFATC2 F13B CYC1 CLASP1
Column: ncomms3771-s8.xlsx-Sheet1-Unnamed_50
Caption: Supplementary Data 7List of all canonical pathways tested using GSEA

Genes (28): UBE2G2 PTPN6 NDUFV2 UBE2D1 APAF1 ETFB FGG CLASP2 WASF2 NFYB POLR2E AKAP5 RAF1 INS PTPRC CX3CR1 XAB2 PLA2G10 FADS2 PIK3R3 PSPN PLCG2 NDUFV3 ARSG FOS PTEN ENO2 ADRB3
Column: ncomms3771-s8.xlsx-Sheet1-Unnamed_51
Caption: Supplementary Data 7List of all canonical pathways tested using GSEA

Genes (27): HEXA POLR2L MCF2L RAP1A NFATC3 PLXND1 ATP2A1 HSPA1A CCR2 MET INSRR GYS1 HSPA1L UCHL1 GPR156 PAK5 UCP1 ETFA VAV3 GRIP2 FBXO2 MAP2K1 NRF1 NRAS ITPR3 FGA ENO3
Column: ncomms3771-s8.xlsx-Sheet1-Unnamed_52
Caption: Supplementary Data 7List of all canonical pathways tested using GSEA

Genes (27): TYROBP ITGA1 FGB PIK3R1 GNB5 MAP2K2 POLR2K ITPR1 GYS2 FGF1 NPY5R HEXB RAP1B FYN PINK1 PCK2 CDC23 NFYA CDC42 COXFA4 DDX46 AP2B1 COX6A2 HDAC2 MAP2K1 GAPDH CCL1
Column: ncomms3771-s8.xlsx-Sheet1-Unnamed_53
Caption: Supplementary Data 7List of all canonical pathways tested using GSEA

Genes (27): UQCRFS1 MDM2 PIK3R2 PDPK1 IKBKB DPYSL5 TCERG1 ITPR2 CCL3 HSPA1B ADIPOQ ST8SIA4 COX6A1 MAP2K2 PAK2 HDAC1 NDUFA5 ENO1 GH2 FGF2 SPTBN5 UBE2L6 RAF1 AP3S2 SNU13 KLKB1 SREBF1
Column: ncomms3771-s8.xlsx-Sheet1-Unnamed_54
Caption: Supplementary Data 7List of all canonical pathways tested using GSEA

Genes (26): KIR2DS5 POLR2J BPGM ABL1 CDC40 AP3S1 SERPINC1 ARHGEF4 PAK3 MAP2K1 CDC20 GH1 MT-CO3 CACNA1F NDUFA2 CACNA1G DPYSL4 DBI IGF1 GNB4 CCL2 FGF3 CALR RPS6KA6 NFATC1 UQCRQ
Column: ncomms3771-s8.xlsx-Sheet1-Unnamed_55
Caption: Supplementary Data 7List of all canonical pathways tested using GSEA

Genes (26): FASLG GNB3 UBOX5 DLAT ARHGEF3 CLTC CACNA1C NDUFS7 DPYSL3 PRPF40B GNAI3 FGF4 BLNK POLR2I PAK4 CPT1A C2 CD74 AVPR1B MT-CO2 NDUFA3 SPTBN2 NRAS KIR2DS1 GRIA3 MAP2K2
Column: ncomms3771-s8.xlsx-Sheet1-Unnamed_56
Caption: Supplementary Data 7List of all canonical pathways tested using GSEA

Genes (27): NFKB1 BBC3 CDC26 CACNA1D CAMK2G ARHGEF2 SNRPB2 PLAT NDUFA8 ARHGEF4 ATF4 CACNA1H PRPF40A ITPR3 HSPA1L FGR DPYSL2 CACNA1I ACACA KIR2DS4 PTPN6 PCK1 ASAH1 RHOA PCK2 CHRNB4 NDUFS6
Column: ncomms3771-s8.xlsx-Sheet1-Unnamed_57
Caption: Supplementary Data 7List of all canonical pathways tested using GSEA

Genes (26): CR1 VAV3 SF3B5 UQCRC2 NDUFA9 SEMA6A GNG13 AVPR1A ACACB ARHGEF1 CYP4A11 DDX42 SPTBN4 ITPR1 AKT1 SPTBN1 PAK1 UBE2L3 NDUFS5 RPS6KA3 PCK1 NDUFV1 KIR2DS3 GNAI2 IFNA2 GLB1
Column: ncomms3771-s8.xlsx-Sheet1-Unnamed_58
Caption: Supplementary Data 7List of all canonical pathways tested using GSEA

Genes (25): GPI VAV2 CDC42 CASP3 GNG11 ARHGEF7 SEMA6D GFRA1 ATP5F1D PPID RPS6 CR2 HMGCS2 MET GRIA2 CDC27 POLR2D GRB2 DHX8 ITPR2 NDUFA6 AP1S3 CHRNB3 IFNA1 AKT3
Column: ncomms3771-s8.xlsx-Sheet1-Unnamed_59
Caption: Supplementary Data 7List of all canonical pathways tested using GSEA

Genes (27): RPS6KA1 ARHGEF6 SPTA1 MAP2K1 CBLC ITGA1 NDUFS4 MT-CO1 CHRNB2 BRCA1 CHUK VAV1 RHOA AP1S1 NRAS GCK GNAI1 CFB GNG12 COX8A ARHGEF18 FABP3 SF3B4 HSPA2 FYN ATP5F1E SNW1
Column: ncomms3771-s8.xlsx-Sheet1-Unnamed_60
Caption: Supplementary Data 7List of all canonical pathways tested using GSEA

Paper: PMC3868224 (part 1 of 2)
